Gene lists read by software from the paper's tables and supplementary files (Rummagene). Names were converted to human gene symbols, whatever the organism studied; row order is not kept.

Genes (5): LGALS3BP, MUC16, TIMP1, LTBP1, FGL2
Column: pr3c00629.nxml-Table_1-protein; pr3c00629_si_003.xlsx-PRMquantification-Biomarker_candidate

Paper: PMC10845141
